Paper: PMC3882498
Gene lists read by software from the paper's tables and supplementary files (Rummagene). Names were converted to human gene symbols, whatever the organism studied; row order is not kept.

Column: 1471-2490-13-74-S1.docx-0-Table_S1_Reported_prostate_cancer_risk_alleles_achieving_genome-wide_significance_P_value_10-6_and_stage_1_genotype_association_results_2
Caption: an African ancestry is one of the few known risk factors of prostate cancer [8-**1**]  Additional file 1: Table S1Reported prostate cancer risk alleles achieving genome-wide significance (P value < 10-6) and stage 1 genotype association results  Click here for file
Genes (28): DENR, BIK, EEFSEC, PDLIM5, CCHCR1, JAZF1, CTBP2, ITGA6, RFX6, FGF10, GGCX, ZBTB38, HNF1B, THADA, MSMB, SLC22A1, FOXP4, TERT, EHBP1, ZNF652, TNRC6B, LDAH, KLK3, NKX3-1, MLPH, LMTK2, PPP1R14A, SLC22A3
